Source: Rummagene, which extracts columns of genes from supplementary tables. Genes are given as human symbols even where the study used another organism, and not in the table's order.

Genes (125): ACVR1B, ANG, ANGPT1, ANGPTL4, AREG, AXL, BEX3, BMP2, BMP6, C3, CCL1, CCL13, CCL16, CCL2, CCL20, CCL24, CCL26, CCL3, CCL3L1, CCL4, CCL5, CCL7, CCL8, CD55, CD9, CSF1, CSF2, CSF2RB, CST4, CTNNB1, CTSB, CXCL1, CXCL10, CXCL12, CXCL16, CXCL2, CXCL3, CXCL8, CXCR2, DKK1, EDN1, EGF, EGFR, EREG, ESM1, ETS2, FAS, FGF1, FGF2, FGF7, GDF15, GEM, GMFG, HGF, HMGB1, ICAM1, ICAM3, IGF1, IGFBP1, IGFBP2, IGFBP3, IGFBP4, IGFBP5, IGFBP6, IGFBP7, IL10, IL13, IL15, IL18, IL1A, IL1B, IL2, IL32, IL6, IL6ST, IL7, INHA, IQGAP2, ITGA2, ITPKA, JUN, KITLG, LCP1, MIF, MMP1, MMP10, MMP12, MMP13, MMP14, MMP2, MMP3, MMP9, NAP1L4, NRG1, PAPPA, PECAM1, PGF, PIGF, PLAT, PLAU, PLAUR, PTBP1, PTGER2, PTGES, RPS6KA5, SCAMP4, SELPLG, SEMA3F, SERPINB4, SERPINE1, SERPINE2, SPP1, SPX, TIMP2, TNF, TNFRSF10C, TNFRSF11B, TNFRSF1A, TNFRSF1B, TUBGCP2, VEGFA, VEGFC, VGF, WNT16, WNT2
Column: jiag315_supplementary_data.docx-8-Gene

Paper: PMC13668339
